Paper: PMC10126369
Gene lists read by software from the paper's tables and supplementary files (Rummagene). Names were converted to human gene symbols, whatever the organism studied; row order is not kept.

Column: Table_1.xlsx-Mutations-Unnamed_1
Caption: Click here for additional data file
Genes (22): EGFR, TSC2, PTPN11, TP53, RB1, BRCA2, MTOR, ERBB2, NF1, TOP1, RHEB, PIK3CA, AKT1, ERBB3, STK11, PDGFRA, ATM, ATRX, ATR, IDH1, PTEN, FAT1
